Paper: PMC8428114
Source: Rummagene, which extracts columns of genes from supplementary tables. Genes are given as human symbols even where the study used another organism, and not in the table's order.

Column: 12884_2021_4095_MOESM3_ESM.xlsx-PASS_annova-Unnamed_6
Caption: DNA Isolation Kit (Bioteke, AU1802), qualified by a Qubit dsDNA HS Assay Kit (Invitrogen, Q**3**)  Additional file 3. The mutation sites filtered and annotated using GATK variant filtration and ANNOVAR in five AFLP patients
Genes (551): TLE3, CLDN1, MPDZ, ZNF620, MACROH2A2, XKR6, GLRX3, NBPF10, KCNN4, POTEI, GOLGA6B, CCDC7, USF1, CDKL3, FCGR2A, KLRC3, MTCL2, CR1, CHST15, GOLGA6L9, IQCN, NDUFB1, RIMBP2, CACNA1I, IRGQ, MMP14, ATP1A2, NIPAL3, EXT1, MMRN1, RAB11FIP3, SH2D3A, ATF2, FOXD4L6, RAB2B, ATG2B, FOXD4L4, TBC1D1, ZNG1F, KLC4, DDX41, COP1, FOXD4L5, PPFIA4, ANKRD45, ABCB6, PDPR, PCOLCE2, SUCO, CRB2, LRP1B, OTOG, GADL1, GXYLT1, SLC26A4, WDPCP, GCSH, FCMR, HLA-DQB1, C1orf174, ROBO3, ANO7, TTC39A, ATF7, MVK, ASB9, PKD1, ST8SIA1, CC2D1A, SLK, OTOGL, NBPF9, GOLGA6L4, ADGRE2, CLASP2, MAK16, CYFIP1, NMRK2, TRPV4, DGKB, FKBP9, GRAMD1A, DOCK7, SMPD2, AKAP7, PCDHB4, C21orf58, TMEM191B, OR2L8, NDRG1, PLEKHA3, KRTAP10-7, EGF, HRNR, TMEM132A, CEP290, CHD4, FANCD2, RDX, TNRC6B, CDKAL1, TNRC6C, HSD17B4, SEZ6L2, COL1A2, MX1, KIRREL1, AHRR, RHBG, SLC2A14, BEX5, ELMOD2, GGTLC2, AGPAT3, ANKRD36C, ELP4, UNC45B, MAST4, SCAP, NCAPD3, SBNO2, MUC3A, PDE4D, ITK, POGZ, DYTN, CREBZF, KLHL14, FLG, PRPF40B, CDK5RAP1, CCDC102A, DOCK3, ATP6V0A4, SPATA31C2, DHRS12, FRG2B, SREBF1, COMMD1, TMIE, PXK, PDS5B, PRPF6, OCIAD1, PIGU, ZNF286A, ATXN2, RIPOR2, RFPL4A, ODF2L, AAK1, PPP1R12C, DNAH9, OGDHL, MALRD1, ABCA7, CAPN5, OR2T33, LEO1, ACOT2, PTPRM, SORBS2, ACSM2A, SSH2, KLHL2, DOCK5, RPS6KA6, FMO2, OPRD1, COG7, DNAJC2, PRPF18, SHISA5, THADA, MROH2B, FCGBP, GUSB, BCL2L11, SLC25A13, EXOC3, FXR1, FANCA, B3GALNT2, S1PR2, SLC1A2, MZB1, ARHGEF5, RHPN2, BPIFC, KMT2E, DYNLRB1, CLEC18B, POTEF, RGS6, TTLL5, RHO, APLF, ACACA, RDH8, PLEKHB1, MED23, NUAK2, TCAF2, NBPF3, POTEJ, APBB1IP, KCNJ11, ROBO1, FAM90A10, INTS9, CNOT12, GIPC1, BCL2L13, OPN1SW, SLC35B2, COPB1, EIF2AK1, ALPL, NBPF1, PA2G4, ANXA8, PCLO, RPGRIP1L, AGAP4, COL9A2, FNDC3B, ULK2, HOXB4, TMTC4, DTNBP1, POLN, PPP1R21, RABGEF1, CIMIP5, TVP23C, DNAI2, PROP1, VPS54, MS4A18, TIMELESS, RAF1, MUC16, CENPF, RCCD1, CNDP1, DSG2, KIF15, MEIS2, LGALS9B, L3MBTL2, FAM107B, LRRC56, POTEE, RIOX2, C5, LRP5, TEKTIP1, LRRC1, TDRD5, CBR4, UEVLD, ANKRD36, GPAT2, LGALS7B, PPP2R2B, AZGP1, KCNH2, SYNE2, PPIL4, CCDC88B, FOXN1, ITGA9, NOBOX, AK9, APLP1, MAB21L4, CENPK, FARP2, CDKN3, CILP2, PANX2, SLC51A, MPC2, APOC1, RAPGEF4, LOXL1, HERC2, SIPA1L2, ARHGAP1, ARHGAP6, SORT1, DLC1, RIMS1, RYR1, MEGF6, E2F8, TCAF1, CFAP73, DIAPH2, KRTAP10-4, MTMR7, KRABD3, MYOM1, SGSM1, KLHL3, TUBB2B, FANK1, RRP7A, SLC2A3, POR, REX1BD, DOCK8, SLC35C1, CGB8, SETD1A, ZNF587, ADAM9, ZNF880, ORAI3, ZNF433, GATC, BCAS3, SLC35G4, TNPO1, DRD4, MUC19, MTMR14, PNPT1, STAB1, GTF2IRD2, SLC38A8, FBXW10B, CEP104, EBF2, SERPINF2, TTC9C, CAMKK2, PABPC1, GLG1, TAOK1, YIF1B, CUBN, LIMA1, KMT2C, PTPN2, TTC13, SLC68A1, RBM34, ITGB4, SOX6, SCYL1, ADAM12, EIF2AK4, PARP4, GTF2IRD2B, LSS, RAB21, UBE2G2, PDIA5, GOLGA8S, FAM91A1, TPSAB1, HYDIN, HPRT1, CYP11B1, STRN4, ZNF717, KLC3, ECH1, SPICE1, ACTN1, GOLIM4, SPATA31A3, GALNT1, TPTE2, NEBL, C2orf78, GKAP1, DNAH14, TMEM63B, CDK11A, EZR, GCKR, FAM86B1, G3BP1, UGT2B7, ARID1B, MYO1C, ZNF708, ANXA2, UBAP1L, USP9X, POLE, DUS3L, NEK5, TDP1, RCL1, VSIG8, RAPGEF5, DCDC2, ITIH3, DNAJC11, KIF13B, ITIH1, RNF213, FHOD3, TMEM234, MUC12, FBXO11, LAMA5, CRACD, INO80C, BAZ1B, OXR1, NRP1, PKN3, IRAG1, ACTR10, PHC1, CNOT6L, TECPR1, SCFD1, ELAPOR2, GLOD5, ATAD3B, SMG1, NUTM2D, ADAMTS7, GLIPR2, DOCK4, BLOC1S6, HUNK, WDR36, TPTE, TTK, CARMIL1, CACNA1D, COG6, CNN2, KRTAP10-6, FGF12, SLC14A2, FBN2, SAFB, MAGEC1, OR2T29, LRRC27, EYS, NOSTRIN, DYNC1LI1, SERINC5, CDC6, CTAGE6, TTC17, NBPF11, CECR2, RBM19, STRN3, NRP2, FGFR1OP2, MAZ, MFN1, RANBP10, SHANK3, CLUH, CD52, ARHGEF35, ESF1, CDC25B, BTNL9, ODAD2, SYNGAP1, SANBR, SDK2, GRM4, CRELD1, CDK11B, ZNF738, ANO10, GOLGA6A, ZNF546, CYTL1, TBC1D26, NFS1, CTAGE15, TRIM37, TATDN3, SNAP91, TBCD, RNF123, SAA1, TAB1, CCL20, NTM, KRTAP4-8, TFG, SPIN2A, MPPE1, NAV2, TRIM14, SEC63, MTRF1, FAM153A, SLC35G5, WHRN, TERF1, CACNA1A, SLC35G6, ALPP, PPFIA2, CHM, RALGAPA1, MAPKBP1, ZNF320, ARHGAP45, MCF2L, SCAMP4, SPDYE5, VGLL4, BNC2, DEFB124, ATAD2B, MYLK4, KANK2, IGLON5, ENTREP1, CES5A, AFF1, CAVIN3, WDHD1, KCNJ14, AP1S1, CHCHD3, ABHD17A, TYROBP, ACOT11, FAM169A, PABPC3, THUMPD1, ANKRD17, USP17L8, EIF4E, DAP3, KIF6, ERG, IQGAP1, ANAPC7, BRCC3, SPPL2B, FBXW10, CFHR3
